Paper: PMC8822646
Gene lists read by software from the paper's tables and supplementary files (Rummagene). Names were converted to human gene symbols, whatever the organism studied; row order is not kept.

Column: 12931_2022_Article_1940.nxml--Gene_symbol
Caption: control lung tissues (without IPF, n = 8) with a fold change of > **2**  Upregulated kinases in idiopathic pulmonary fibrosis compared to control samplesDCLK1STK33CDK1PDK1STK39STK16PAK1MAPK10MERTKCDK4
Genes (10): STK33, STK39, PDK1, CDK1, STK16, MERTK, DCLK1, MAPK10, CDK4, PAK1

Column: 12931_2022_1940_MOESM1_ESM.docx-0-Gene
Caption: Samples of IPF case **1**  Additional file 1: Table S1. List of 41 genes selected based on the signal-to-noise statistic. Table S2. Genes expressed differentially by more than twofold, in moderate and severe fibrotic samples compared to control lung samples. Table S3. List of 46 kinases having clinically available inhibitors
Genes (26): FGFR3, RPS6KA6, USP28, NEK11, BMPR1B, FGFR2, HRAS, NEK5, ULK4, STK33, ERBB3, CDK20, RIPK4, DDR1, MAP3K19, MAPK10, NEK1, MAPK15, COQ8B, NEK10, DYRK1B, STK36, ERBB2, ERBB4, MAK, WEE1

Column: 12931_2022_1940_MOESM1_ESM.docx-1-Gene
Genes (15): ROS1, DDR2, ITK, ACVRL1, GATA3, LRRK2, FLT1, NPR1, STK17B, HSPB8, PRKCQ, CDKN2B, TEK, ROR1, CDKL5

Column: 12931_2022_1940_MOESM1_ESM.docx-2-Gene_symbol
Genes (23): CDK1, MAP3K19, COL1A1, CDK20, DDR1, STK33, MAPK15, IDH2, NEK11, RIPK4, MAK, BMPR1B, NEK10, ULK4, PAK1, MAPK10, NEK5, RPS6KA6, ERBB4, STK16, MERTK, IDH1, DCLK1

Column: 12931_2022_1940_MOESM1_ESM.docx-3-Gene_symbol
Genes (28): GRK5, FLT1, ACVRL1, FLT4, PEAK1, ROS1, CDKL5, CDKN2B, FYN, PRKCE, APC, MAP4K2, GATA3, PRKCQ, TIE1, FGFR4, CDK11A, LMTK2, KDR, GAB1, DDR2, LRRK2, DAPK2, TEK, ROR1, NPR1, PKDCC, PIK3C2B

Column: 12931_2022_1940_MOESM1_ESM.docx-6-gene_symbol
Genes (46): ERBB2, NTRK1, ABL2, PDGFRB, KIT, FGFR1, ROS1, FGFR2, PRKCB, PRKCA, KDR, FGR, MAP2K2, TEK, FLT1, ERBB4, IGF1R, FLT3, RAF1, FLT4, INSR, ABL1, ALK, CDK4, CDK6, MTOR, JAK3, EGFR, FGFR3, ROCK2, MET, JAK1, CSF1R, SRC, AXL, RET, BTK, ROCK1, NTRK2, PDGFRA, JAK2, SYK, BRAF, PRKCG, MAP2K1, NTRK3
